Paper: PMC8323949 (part 1 of 9)
Gene lists read by software from the paper's tables and supplementary files (Rummagene). Names were converted to human gene symbols, whatever the organism studied; row order is not kept.

Column: pcbi.1009228.s006.xlsx-Sheet_1-geneID
Caption: and S2D Fig are also consistent with our previous findings based on attractor analysis. **S3 Table**  Top 100 genes of temporally expressed genes on the pseudotime variable.(XLSX)  Click here for additional data file
Genes (100): TIMP1, ACTA2, MMP14, CTHRC1, POSTN, CTSC, IGFBP7, CLU, GSN, IFI6, MT1E, COL1A1, RARRES1, COL1A2, A2M, MFAP4, C3, ZFP36, MT2A, APOD, SELENOP, CST1, PRELP, IGFBP3, PTGDS, CFD, GADD45B, MT1X, DDIT4, APOE, NNMT, SOD3, INS, COL3A1, COL12A1, TSC22D1, HTRA1, AEBP1, MMP11, IGFBP4, SERPINH1, DPT, NBL1, PRSS1, TAGLN, COL10A1, ID3, PRSS23, S100A4, IGFBP5, C1QTNF3, FOS, INHBA, JUNB, PLA2G2A, TXNIP, ASPN, SPINK1, SERPINF1, CXCL14, CYP1B1, THBS2, LUM, SERPINE1, FBLN1, DUSP1, DEPP1, MMP2, CXCL12, COL6A3, CTSK, C1R, IFI27, MGP, SPARC, HOPX, RPS4Y1, S100A10, CCDC80, SFRP4, BGN, COL5A1, TPM2, EFEMP1, MFAP5, COL5A2, TPM1, RARRES2, VCAN, FN1, MYL9, COL11A1, COL6A1, COMP, TIMP3, ALDH1A1, CCN2, SPARCL1, COL8A1, C7

Column: pcbi.1009228.s010.xlsx-LUNG_1346-X1; pcbi.1009228.s010.xlsx-X1-Unnamed_0
Caption: THBS2, COL10A1, COL8A1, FN1 and ASC related genes (APOD, C7, PTGDS), respectively (S3C Fig, **S7 Table**)  Differentially expressed genes among different clusters of mesenchymal cells from lung cancer dataset.(XLSX)  Click here for additional data file
Genes (307): MPZL1, JUP, CLMP, HOPX, BST2, COXFA4, TMED3, ZDHHC12, COL10A1, ANKRD35, FAP, SH3PXD2A, HTRA3, RIN2, LTBP1, FGF7, DHRS3, TPM1, SDC1, FMOD, SSC5D, LMO7, CKAP4, EDIL3, MICAL2, RGS2, RARRES2, CTSZ, P4HA3, COL15A1, PLXDC2, TNC, ATXN1, CTHRC1, TMEM167A, MMP2, COL11A1, MOXD1, CYP1B1, PRRX1, NFYB, RAMP1, MARCKS, TMED2, TSHZ2, SERPINF1, IGFBP5, TMEM119, CLEC11A, COL16A1, NUAK1, GASK1B, RASL11B, PHLDA3, SERPINH1, HAPLN3, TIMP1, PODNL1, MFGE8, CEMIP, RCN3, TPST1, PPFIBP1, VCAM1, TANC2, SULF2, TMEM176B, PDPN, TIMP3, ITGB1, TNFSF10, GAS7, HSPG2, CILP2, PLAT, EFEMP2, AOPEP, MRC2, GOLM2, VKORC1, DPYSL3, PALLD, AKR7A2, LMCD1, PARVA, SPOCK1, IL1R1, GPR68, IGFBP3, PLS3, MYH9, FAM114A1, NUPR1, LOX, VGLL4, CAPZB, SRPX2, ANKH, GPX4, GALNT1, CNIH1, ADAMTS12, KDELR2, CD55, LTBP2, LMAN1, FN1, FOXO1, ID3, BICC1, ANGPTL2, ANTXR1, CTNNB1, GJA1, TIMP2, PRELP, COL1A1, INHBA, NINJ2, GJB2, RHOD, MXRA8, C1QTNF6, PDLIM7, FBN1, DDR2, IRS2, LY96, CTSB, MYLK, SCARB2, GGT5, YIPF2, LRP10, STEAP1, GNPTAB, MMP14, IGFBP2, SPSB1, C1S, SOX4, GXYLT2, COL5A1, CERCAM, STAT1, FSTL1, NBL1, APOL1, EMILIN1, GREM1, ID2, MMP1, RAB31, PCDH7, LGALS1, ITGA11, CHPF, SULF1, HEG1, THBS2, NRP2, PDGFRA, PDGFRL, ARF4, CKLF, PLPP4, OMD, RUNX1, RUNX2, LXN, S100A16, FBLN2, POSTN, SNX9, EVI2A, FHL2, CDH11, VMP1, PTGIS, MGP, VCAN, CD99, HSPA1A, SMYD3, FGFR1, SEZ6L2, AGTRAP, COL1A2, ENTPD1, CD9, LGMN, ITGBL1, AZIN2, PPIC, PDGFC, TMEM54, TGFB1, OSBPL8, ITGB5, COL12A1, ITGA5, GAS1, TMEM176A, SFRP2, COL5A2, ARL4C, CDKN1C, FKBP10, PTTG1IP, GULP1, COL3A1, HES1, MINDY2, OSTC, MMP11, BNC2, SFRP4, ACTN1, DHRSX, ABRACL, RARRES1, RRBP1, IGFBP6, BGN, NOX4, LRRC15, CTSK, F2R, RABAC1, MXRA5, IL15RA, HDLBP, KIF26B, FAM20C, COL6A3, MAFB, SLC44A1, SPARC, DKK3, CMTM3, MMD, CCDC80, HTRA1, NAA38, UNC5B, F5, WWTR1, GPC6, LUM, PLAU, FKBP9, ITGAV, SSR3, STK38, DIO2, KDELR3, ADAMTS16, PODN, KIAA1217, ADAMTS2, GPX8, WSB1, CALU, SLC12A8, FBXO32, YIPF5, COL8A1, FRMD6, FNDC1, ADAM12, RAI14, SPON1, CNN2, PLXNC1, GOLM1, AEBP1, S100A9, HNMT, BMP1, F3, LOXL1, MBD4, SSPN, ETV1, MARVELD1, DDIT4, CST2, NPC2, CILP, LTBP3, SPATS2L, MDK, ASPN, CPD, CISD2, TPP1, PLOD2, LRP1, TAGLN, DPT, P4HB, SKIL, COMP, NTM, ISLR, APP, TTC3

Column: pcbi.1009228.s010.xlsx-LUNG_1346-X2; pcbi.1009228.s010.xlsx-X2-Unnamed_0
Genes (196): C16orf89, ARL6IP5, CXCL12, RPS4Y1, SRPX, DAAM1, PLTP, LAMA2, FOS, ST3GAL4, JUN, MEDAG, FBLN2, FBLN1, AHR, GADD45A, IGFBP6, NKD2, GYPC, TSHZ2, F10, SEC63, HMCN1, C3, CST3, CUTA, MOXD1, ITIH5, PTGES, CFI, C7, FBLN5, LTBP1, KLF4, ECHDC2, RPSA, FCGRT, MT-ND5, HSPB6, SCPEP1, CTSH, NFIX, CXCL14, CLU, EMP1, RAI2, LITAF, ALDH1A1, NPC2, H6PD, PAPPA, A2M, LRP1, CD302, GAS7, EPHX1, DPEP1, MPST, CLMP, PLEKHH2, CHRDL1, MCL1, IER2, MT-CYB, AOX1, S100A10, ANK2, COL14A1, ADH1B, SAMD11, PTGDS, ZFP36L1, PLPP1, SOCS3, SSPN, STAT3, SPON1, NDFIP1, CYP1B1, ABCA6, SPTSSA, TMEM98, PLA2G2A, SLIT3, PEBP1, PRELP, COLEC12, OSR2, NR2F1, GALM, ISM1, SFRP2, MGST1, TSPAN4, SPRY1, NFE2L2, AKR7A2, GPNMB, ABCA8, CALHM2, GJA5, EGR1, TMT1A, IGF1, FXYD1, NNMT, LUM, CRISPLD2, EFEMP1, IGFBP4, STEAP1, C1R, ABI3BP, EMP3, PRG4, LTBP2, CFH, TMEM176A, SERPINF1, RARRES2, ALDH2, LXN, QPRT, FGF7, CD63, OLFML3, CCDC80, PRNP, PMP22, TNXB, RARRES1, IL1R1, APOD, LSAMP, SAT1, RPL7A, MEOX2, ID2, PSAP, MXRA8, COL6A3, TMEM176B, SPTBN1, PLXDC2, FUNDC2, TNFSF13B, TJP2, MGP, MT1X, OGN, LMAN1, NBL1, SMPDL3A, C1S, ELN, SH3D19, WNT2, PODN, GSTM5, CTSF, QSOX1, SEMA3C, FBN1, SLC40A1, PDE4D, TMEM70, ELAPOR2, FMOD, TMEM119, MT-ND4, BAG2, CELF2, CYBRD1, PRXL2A, DST, LIMCH1, PAMR1, AKR1C3, SELENOP, FNIP1, MMP2, TGM2, CFD, C1orf21, AKAP12, JUNB, LGALS3, NFIC, S100A13, FGFR1, MFAP4, NFIB, DCN, APOE, TPGS2, HEXB

Column: pcbi.1009228.s010.xlsx-LUNG_1346-X3; pcbi.1009228.s010.xlsx-X3-Unnamed_0
Genes (347): TESC, STEAP4, FHL5, ITM2B, PGF, PTN, SEMA6D, KIAA0040, ARHGAP26, PMEPA1, HLA-A, COX7A2, CRIP1, IFITM1, ASAH1, CRTC3, DOCK6, ATP5ME, UACA, NDRG2, CCT8, LRRC32, EHD2, PTGIR, DENND2A, HEY2, SLC38A11, GUCY1A1, CALD1, ARHGAP15, PARM1, NDUFS1, PAG1, PELO, CAMK1, NOTCH1, LAMA4, ITGA1, TPPP3, PPIA, COL4A2, LGI4, PPP1R12A, NDUFB1, ZFHX3, HSPA1A, ABCC9, TMEM74B, SLC12A2, PLCE1, ITGA4, MT-CO2, EPAS1, HSPB1, MT-ATP6, GJA4, SEMA5A, KCNJ8, ADCY3, TACC1, CCDC68, ADAMTS1, TMEM204, EZR, CALM2, PACSIN2, EBF2, RASL12, PHLDA1, LAMTOR5, HSPA1B, FAM162B, RGS5, SYNE2, DGKH, SEPTIN7, DUSP4, MAP1B, CD59, COL18A1, LPL, ARPC5, ATP5MK, NCK2, HIC1, CLIC1, SGCE, HIGD1B, CHN1, GPR20, GUCY1B1, JAK1, ADAMTS9, DENND3, MAP3K7CL, NR2F2, DDX5, FGD4, COBLL1, SH3BP2, PTK2, BST2, MEST, NCALD, FRMD3, NES, UTRN, TLE5, IFIT3, RGS16, NDUFB10, GMFG, FURIN, MGLL, MYO1B, PPP2R1A, POMP, ANXA6, SSTR2, FILIP1L, CPQ, ISG15, PLAC9, RERG, SON, HLA-C, MAGED2, UXS1, CNN3, PEAR1, ADGRD1, GNG11, TRPC6, CNTN4, NIPSNAP3A, CADM1, FABP5, PSMA3, SMOC2, GJC1, COL5A3, LIN7A, KCNE4, ARHGEF17, ARHGEF12, THY1, CRIP2, CDC42EP2, SELENOW, TMEM59, NDUFA1, C1orf54, ADISSP, SKP1, MAP1LC3A, GUCY1A2, ARHGAP29, ITGB1, NID1, NDUFS6, TNS2, AGPAT5, SH3KBP1, CCDC102B, CPM, H2AJ, ETS1, MOCS1, CSPG4, PDE3A, CLMN, FXYD6, MT-ND3, CD36, REM1, EDNRA, DAAM2, EFHD1, MFGE8, LURAP1L, TGFB1I1, TNS1, APOLD1, IFITM3, SEPTIN11, COX7A1, LEPROT, PLXND1, SERPINI1, PDE5A, PTEN, FBLIM1, SDC2, HOOK3, MYH9, ADAMTS4, IMPA2, TFPI, ECE1, BCAM, HLA-E, ARHGEF7, ARHGAP42, PRR16, PLXDC1, CA2, RAB6B, HRC, SPRY1, KLHL23, EBF1, EPS8, RRAD, ISYNA1, NDUFA13, ADGRF5, B2M, EGFLAM, COX7B, MTUS1, NFASC, SMC6, TRIB2, CAV2, FOXS1, TSPAN12, MARCKSL1, ADAMTSL3, MCAM, NEURL1B, FAM13C, PON2, ENPEP, CHCHD10, LZTS1, FILIP1, ESAM, LAMC3, PSME1, COX5B, CACNA1H, NDUFS2, CD248, COXFA4L2, SNRPB2, ID3, CDH6, PLEKHG2, ARHGAP17, GBP4, EPB41L1, PLEKHH3, CRMP1, IFIT2, EPS8L1, PCDH18, TINAGL1, PERP, TNFRSF21, MEF2C, TMX3, MYLIP, OTULINL, IFI6, RASSF4, RGN, KCNK17, FHOD1, BCAS3, TENT5A, ADGRL2, RAPH1, PPP1R14A, SEPTIN4, ITGA7, TRPV2, KCNK6, TBX2, CAV1, EHD1, DMD, CYCS, NDUFB4, RNF152, INPP4B, LGALS3BP, ITM2C, TNFAIP1, HLA-B, KNOP1, IGFBP7, S1PR3, SPARCL1, CPE, RCSD1, NDRG1, HEYL, HSPA2, EDNRB, UBA2, LDHB, RFTN1, INKA2, EGFL6, NOTCH3, PTP4A3, CCR10, UBB, OAZ2, CCND2, SH3RF1, GPX3, PEAK1, STOM, LHFPL6, VASP, ANGPT2, KCNK3, B3GNT2, SGCA, SASH1, SOCS2, GRK5, INAFM1, GSN, OLFML2A, ITPRID2, COX4I2, PARD3, RHOC, COL4A1, RFXANK, GPRC5C, FRZB, P2RY14, ADAP2, MT-CO3, IFI27, SERPING1, ADGRA2, LDB2, PDGFRB, ITPR1, ATP5F1B, ARHGDIB, CALR, CSRP2

Column: pcbi.1009228.s010.xlsx-LUNG_1346-X4; pcbi.1009228.s010.xlsx-X4-Unnamed_0
Genes (45): RPS15A, CIAO2B, RPS7, TMSB4X, RPL13A, RPS24, LGALS1, RPS15, TMSB10, TPT1, GAPDH, RPL34, RPL21, RPS16, RPLP1, RPL30, RPL23A, SERF2, RPL32, RPL18A, RPL31, RPS27A, RPS18, RPL12, RPL29, RPL37A, RPL9, RPS19, RPL11, RPS17, RPS14, RPS12, RPS23, RPL26, RPS3A, RPL27A, RPS27, RPLP2, RPL35, RPL24, RPS6, RPL37, RPS13, RPS8, RPL27

Column: pcbi.1009228.s010.xlsx-LUNG_1346-X5; pcbi.1009228.s010.xlsx-X5-Unnamed_0
Genes (357): FKBP8, BTF3, ERVK3-1, PGAM1, ATP6V0B, COPS6, EIF4A3, EIF3I, PRR5, SOD2, AKR1A1, EBPL, TYMP, TSPAN4, RPL13, VDAC2, SDHC, EMC7, TOMM40, POLR2H, EIF3F, PPP1R11, ATP5MGL, THOC6, NAA20, MMP1, EVA1A, AGPAT2, RALB, METTL9, COL6A1, BCL7B, DPP4, TMED2, UQCRFS1, VDAC1, PSMD14, BNIP3, PDIA6, RPL15, AP1S1, EGLN3, H3-3B, PRR13, LRPAP1, PDLIM4, NBPF14, PTMA, MMP9, DIO2, EEF1A1, NUDC, RPL7, PGK1, COMT, RPL7L1, TPBG, PSMD9, CA12, SMIM3, PLAU, RPL36A, ARF5, MMP14, CACNA2D3, UPP1, YBX1, DDX47, FXYD5, NINJ1, RNPS1, RPS4X, RPL22, TCEA1, MSX2, SELENOM, HSPA5, RAB5IF, NANS, IMPDH2, RPL8, TAX1BP3, CCDC85B, CPE, ZNG1A, RPL5, TMED9, CTSK, FAP, AUP1, SURF4, EEF1D, RPL17, OAZ1, TMEM91, PLIN3, NDN, EMP3, FTH1, MYDGF, PKIG, RPL6, HNRNPA1, MTFP1, MRPS7, SPCS2, LOXL2, DUSP14, HERPUD1, TPSAB1, VIM, DNAJA1, RNASE4, PCOLCE, SERTAD3, PDHA1, COA8, LGALS3, TPST1, ECH1, TREM1, NARF, C1QBP, EIF3H, MAGEH1, RPN1, DHRS7, TMBIM6, RPS3, GNL3, PSMA6, COL7A1, DDOST, CA9, HPCAL1, HMGB1, CTHRC1, JUNB, UBC, IL7R, NGRN, TMEM45A, ARHGDIA, TMBIM4, MTCH1, NNMT, RPS2, RACK1, PLAUR, EIF2S2, EBNA1BP2, PKM, ACKR3, INHBA, HLA-C, ATG3, PSMB7, PSMB10, ACOT2, TUBB, PFKP, EIF4EBP1, PRPSAP1, EIF1, MORF4L1, RAP1B, H3-3A, PRMT1, OLFM2, XBP1, MIF, PTK7, KDELR1, EIF4A1, H1-0, GAPDH, POLD4, GSDMD, IFITM1, TGIF1, CFB, MAGED2, BPGM, SPAG4, EPSTI1, ISG20, HILPDA, IFI35, MME, CAT, CST1, NHERF2, EEF1G, MAD2L2, PDLIM2, LAYN, NXT1, MTX1, PARVB, TPI1, KHDRBS1, TFG, AP2M1, CD63, CIRBP, TPST2, EIF5A, RPSA, H3-5, ANGPTL4, IFITM2, NUS1, MRPL23, SPON2, LSM4, M6PR, EIF5AL1, WDR54, GABARAP, CD68, STUB1, CHI3L1, TUBA1B, NME2, FTL, BEST1, BACC1, EFEMP2, TEX264, ALDOC, RPL4, GUCA1A, ACTG1, SERPINE1, HSPA8, TNFAIP6, GBE1, YWHAH, PRELID1, SLC31A2, TMEM165, MMP3, RPL41, TWIST2, RPS3A, SPHK1, DENND10, TDO2, AKR1B1, SMS, UBD, UBE2I, LDHA, PDIA3, C18orf32, PSMC3, NRBF2, IFFO1, SNRPB, SGCB, PSMA2, CDK4, RPS6, WDR74, RPL10, RPL3, HLA-B, TAP1, CTSL, CREB3L1, ILF2, NBEAL1, PABPC1, BZW1, ANXA2, IL32, NTM, COPS5, RNH1, C1R, SLC25A6, PLAT, HAPLN3, MMP11, EIF4H, GARIN2, FADD, LAPTM4A, SLC16A3, PANX1, UBE2E3, TMEM204, PRDX4, CASP1, RPS10, RASIP1, GSTO1, COX7A2L, RPLP0, S100A16, FAM3C, PFN1, PLIN2, RPL14, ST13, PCMT1, PDCD2, ARF1, SNAI2, PSMB1, EMC4, BST2, DDIT4, CLIC1, MRPL53, SLC38A5, PRSS23, CD40, FMO1, SRPX, PLPP4, SSR2, LMAN2, ALDOA, TMEM183A, NFKBIA, STC2, VKORC1, PUF60, COL12A1, ARPC2, TSEN34, BCAP31, PAIP1, NPM1, ECM1, P4HA2, ITGA5, BLOC1S4, PPP4C, PDPN, ADM, HNRNPA0, SERINC2, TGFBI, CHCHD2, IKBIP, PLP2, BNIP3L, SMARCB1, GRPEL1, AP2S1, CNBP, NECTIN2, ENO1, SLC2A1, SLC3A2

Column: pcbi.1009228.s010.xlsx-LUNG_1346-X6; pcbi.1009228.s010.xlsx-X6-Unnamed_0
Genes (93): AOC3, LIMCH1, JUN, FIBIN, COL21A1, TGFBR3, ROBO2, IL16, S100A6, MACF1, INMT, SOD3, TSPAN8, DST, ADAMTS8, MAL, BTG2, PLEKHH2, S100A4, GPM6B, SLC38A2, HIF3A, CCN1, SPARCL1, SFTPC, CD74, CCBE1, FGFR4, G0S2, TIMP3, MGP, ANGPTL1, PTGDS, FBLN1, FBLN5, OMG, ABCA8, CFD, FMO2, COL6A6, NPNT, CITED2, FHL1, DUSP1, DCN, SERPING1, SELENOP, NEDD9, EGR1, LUM, VEGFD, TCIM, TNXB, FOS, C7, ADH1B, A2M, FXYD1, USP53, ADAMTS1, MYH10, ZNF106, SVEP1, RAPGEF5, SLIT2, BMP5, TCF21, PLAC9, SCN7A, CYP4B1, GDF10, PRELP, RARRES2, RGCC, MCOLN3, MAMDC2, LTBP4, FOSB, CHRDL1, ANGPT1, GPX3, TGM2, CCN2, ABI3BP, ADIRF, GPC3, PMP22, ALDH1A1, SLC29A1, IGSF10, MFAP4, ZFP36, CAVIN2

Column: pcbi.1009228.s010.xlsx-LUNG_1346-X7; pcbi.1009228.s010.xlsx-X7-Unnamed_0
Genes (120): MOCS1, EDNRB, MYH11, TINAGL1, ITIH3, LAMA3, INPP4B, TMEM38B, SORBS2, NTRK2, DNAJB4, ACTG2, PDGFA, SLMAP, ACTA2, CCL19, FLNA, DEPP1, PI15, ID4, SLN, JAG1, CALD1, CAV2, AGT, LDB3, SELENOW, SH3BGRL, ADGRF5, FOXS1, PPP1R12B, AOC3, TM4SF1, PTP4A3, PARM1, CSRP1, SNCG, ADIRF, IGFBP7, C12orf75, GPR20, ARHGAP29, FXYD1, CNN1, SMOC2, TPM2, NIBAN1, PTMA, CSRP2, ISYNA1, LPP, MAP1B, BCAS3, ESAM, MAP3K7CL, EFHD1, S100A4, MYL9, RERGL, HEY2, GADD45B, SPARCL1, ANKRD29, SYNPO2, TAGLN, PDK4, NFASC, CD59, NTRK3, MAP2, CRYAB, SDC2, MFGE8, SOD3, CAV1, DSTN, HSPA2, CASQ2, PLAC9, PPP1R14A, TPPP3, IRAG1, ECRG4, SLC38A11, LMOD1, HIGD1B, TTLL7, MYOZ1, TPM1, GJA4, CCL21, FHL5, PDLIM7, CAVIN3, RERG, NTN4, COXFA4L2, HSPB7, MEF2C, CFL2, MYL6, BCAM, MCAM, EPAS1, C3orf70, ADAMTS1, ANGPT2, SBSPON, IGFBP5, CCDC107, FILIP1, MYLK, PLN, RHOB, KCNMB1, CYFIP2, DES, NGF, HSPB1, ADGRL3

Column: pcbi.1009228.s010.xlsx-LUNG_1346-X8; pcbi.1009228.s010.xlsx-X8-Unnamed_0
Genes (410): PPP1R15B, PA2G4, BOC, ARID5B, PTGIS, TFPI2, CHIC2, FOS, TXLNG, RRS1, BYSL, FOSL1, TNFAIP3, CCT3, BAIAP2, AHCYL1, SLC20A1, SNRPD1, CAPN2, TIMM8A, SLC39A8, PHLDB2, CYCS, PAPPA, MTSS1, MFSD2A, MT2A, TRAF4, TPT1, DMKN, OSR1, UTP3, CCDC71L, NAA15, HAS1, PDLIM5, CTNNAL1, MCL1, MARCHF3, TUBB2A, MAT2A, HSPH1, NOLC1, CALB2, BAZ1A, UBE3A, SOCS3, MEDAG, EIF1, PTCD3, EMP1, TMEM165, TM4SF1, RARRES1, CPVL, KPNA2, MT1A, LDLR, RELB, WDR43, GJA1, PTGER3, JUND, ENO1, DOHH, KRT8, NOP58, PNRC1, SLITRK4, YTHDF2, UBE2N, DIMT1, RPS4Y1, AQP9, GCA, RPS8, DOK5, NOP56, SNAPC1, KLF4, CCL7, CD200, BAALC, SOWAHC, KIF21A, CAV1, HYCC1, NIP7, LARP4, ELOVL5, GPATCH4, CCN1, RNF24, DUSP1, SEMA6A, ANXA3, ZNF263, EPHA2, LIF, GLIS3, HIF1A, ATP2B1, EXOSC4, LHFPL2, UPK3B, TNFAIP2, PDPN, HSP90AB1, PDE12, IER3, PLIN2, CPE, SLC7A2, FAM180A, UGP2, AMD1, CFH, RFLNA, ERN1, RPS19, IL1R1, TNFRSF8, REL, ZFP36L1, FST, FOXC1, PRG4, GATA6, IER2, ELOA, ADAMTS9, FAM110B, KLF10, VCAM1, GDF15, ANXA2, GPC1, NABP1, ZFP36, SYNCRIP, CCL2, STEAP1, PTX3, RRP12, PDLIM4, MLF1, RGS4, ABL2, C3, ADAM17, BTG3, GNL3, CCDC59, MT1E, SRFBP1, NFATC2, CXCL3, BIRC3, TIMP1, TFRC, IL10, YBX3, HNRNPF, GTPBP4, BDKRB1, SFPQ, FUS, LYAR, KLK11, NOM1, SLC7A1, GEM, IL6ST, PMAIP1, EFEMP1, EIF4E, PHLDA2, SOD2, NFKBIA, S100A16, NGF, GSPT1, S100A10, JCHAIN, NNMT, AREG, ARC, ITGA5, TPBG, UAP1, ANKLE2, MT1M, CADM3, RBM25, SGK1, TNFSF14, DPM1, ARPC5L, TNFRSF10B, FOSB, BRIX1, DDX5, ZC3H15, NUCLEOLIN, CD55, ATF3, RDH10, SDC4, PHGDH, SRGAP1, PFDN2, ACSL4, ANGPTL4, ARL13B, LTV1, NECTIN2, KLF5, MRTO4, LIMA1, SCGB3A1, RBMS1, NFKBIZ, KLF6, DNAJA1, FLRT2, FOXO3, PROCR, DKK1, EGR1, PLK3, UGCG, UTP4, LETM1, NIFK, BCHE, TSPAN5, DCUN1D5, CFI, DUSP6, SRSF7, SLC39A14, EIF4A3, POLR1F, SERPINB2, POLR1G, TNFRSF12A, SLC25A33, MAP3K8, TUBB4B, WT1, THBS1, ARL4A, GALNT9, THAP12, SPATA2L, CXCL1, TRMT10C, DSC3, PIM1, LRRC59, SRF, ETF1, CXADR, DCBLD2, TNFRSF1A, SRPX, YWHAG, SRSF5, LONRF2, CDKN1A, SF1, CXCL8, RTN4, HMGA1, MIMS1, ANKRD28, GCH1, CLTB, PTRH2, SLC12A8, CEBPB, LATS2, XBP1, VEGFA, RRP1B, HSPA9, HNRNPA0, DHX15, PLA2G2A, IL6R, HP, RNF149, EGLN1, SS18L2, DKC1, HIVEP3, CCNL1, EIF2S1, HSPD1, HSPA4, SMOX, DDX21, ATP13A3, ICAM1, TJP2, WTAP, NOP16, WDR74, SERTAD1, FBLN1, KRT18, HNRNPDL, PNO1, RSL1D1, ZFC3H1, HNRNPAB, PPAN, EIF3A, TRIB1, HNRNPU, TOMM40, PPP1R15A, ZNF593, HSD17B7, GNL2, NR4A3, EIF4A1, MARK3, GADD45A, MYC, NFIA, UGDH, CLDN1, IL6, SAT1, ERRFI1, RND3, SLPI, SERPINE1, TWIST2, DNTTIP2, CCDC80, RRP1, JUNB, PDGFD, STAT3, RRP9, AKIRIN1, CXCL2, IGF2BP2, SLC16A1, AMMECR1, OGN, RAN, RPS3, C7, NOP2, CSRNP1, ABT1, EGR3, PDXK, MMP19, JUN, DCAF13, FLNC, LXN, ZNF469, IGF1, RPF2, PLAUR, LRRFIP1, MAP2K3, ALDH1A3, LRRC41, APOE, TUBA1C, ITLN1, CXCL6, CLCF1, MT1X, GPRC5A, NAMPT, ASPHD1, PIM3, CPXM1, ACTG1, HOMER1, B4GALT5, KDM6B, ZC3H12A, TOP1, MFHAS1, SLC19A2, TUBB6, ANXA1, GFPT2, CSNK1G2, SLC3A2, CFB, ACVR1B, LMNA, IL18, SCGB1A1, HECTD2, CCT2, SAMD4A, RGMB, RPS5, HRH1, IFI27

Column: pcbi.1009228.s010.xlsx-LUNG_1346-X9; pcbi.1009228.s010.xlsx-X9-Unnamed_0
Genes (187): FAU, HCST, CASP8, SH2D1A, GBP5, ARHGEF3, CD6, TMSB4X, CORO1A, BIN2, TIGIT, GPR183, PRKCH, CD8B, EVI2B, ELF1, LPXN, SPOCK2, IL2RG, CDC42SE2, GZMK, SOCS1, CTLA4, CCL4L2, PRDM1, ALOX5AP, PPP2R5C, SCML4, HCLS1, FYN, DUSP16, CCL5, GIMAP1, TBC1D10C, ITM2A, PTPRC, ISG20, CD7, GPR82, UCP2, JAML, RHOH, NCOR2, ZNF683, MYO1F, GZMA, RGL4, CD40LG, SIRPG, GPR171, KLRB1, RUNX3, PRF1, ARHGAP30, PTPN7, CD96, STAT4, TRAT1, STK4, GZMH, IL7R, CLEC2D, SAMSN1, RASSF5, IL32, RAC2, S1PR4, LAPTM5, TRAF3IP3, NIBAN1, CD53, STK17A, SPN, EMB, DEF6, CXCR4, PDCD1, CXCR6, PTK2B, LTB, NKG7, HMGB2, KLRD1, PMAIP1, SH3BGRL3, IL2RB, SLC38A1, PIP4K2A, ICAM3, RPS3, CD52, BCL11B, RPS27A, S100A4, RPS29, IKZF3, CXCR3, CD69, CST7, GIMAP4, CD3E, RCAN3, GATA3, GPSM3, DDX24, PYHIN1, LCK, ITGB2, BTG1, ACAP1, RAB11FIP1, CD48, EVL, ARHGAP9, MYO1G, RNF125, SELL, ARRB2, TSEN54, B2M, ITGB7, SYTL3, CD84, SAMD3, BATF, DUSP2, ID2, C1orf56, SIT1, ARHGDIB, CD247, SASH3, GZMM, IFNG, INPP5D, DOK2, CDKN1B, XCL2, DENND2D, OXNAD1, DOCK8, GZMB, C16orf54, XCL1, PLEK, HLA-E, CD8A, DUSP4, CD27, PIK3IP1, TSTD1, CD3D, RPS27, CD3G, CD2, IL10RA, SLA, GMFG, CYTIP, FYB1, RPLP2, CCL4, TNFAIP3, ITGAL, APOBEC3G, TSC22D3, ITPKB, TMC8, SRGN, RGS1, RPL21, SMCHD1, CD37, LAG3, LSP1, ZAP70, GNLY, LCP1, IQGAP2, PDCD4, RIPOR2, TXNIP, GIMAP7, ARHGAP45, CTSW, OASL, WAS

Column: pcbi.1009228.s010.xlsx-LUNG_1346-X10; pcbi.1009228.s010.xlsx-X10-Unnamed_0
Genes (201): LCP1, KCNMA1, HLA-DQB2, FCGR2B, HCLS1, CD86, IRF8, RASGEF1B, TRAF3IP3, CD14, RBM47, TREM2, CRLF3, CYBA, ASGR1, FCGR3A, HLA-DRB1, FYB1, MRC1, HLA-DRB5, PLA2G7, GNA15, AIF1, CD72, SETDB2, FPR2, HS3ST1, FBP1, S100A8, RECQL4, CAPG, C1QB, MSR1, C1QA, FCGR2A, RENBP, NCF2, IL10RB, ALOX5AP, AP1S2, SNTB1, MNDA, LILRA5, DOK2, IGSF6, CYTIP, CLEC7A, HLA-DQA2, LYN, HCST, HAVCR2, LYZ, PLAC8, GPSM3, SMCO4, TREM1, B3GNT5, GMFG, BCL2A1, GCA, CORO1A, S100A9, TNNI2, PRKCB, TAGAP, SRGN, UCP2, CD300A, FTL, ADA2, OLR1, RFX1, GLUL, ZNF385A, ERP27, NCF4, VSIG4, FTH1, HLA-DQB1, FGD2, CYBB, AQP9, FPR1, APOC1, TYROBP, MMP12, C1orf162, PILRA, IL10RA, HBEGF, PTPN6, OSGIN2, LAPTM5, IPMK, GCLC, VAMP8, JAML, NCKAP1L, LILRB4, FGL2, STXBP2, ANKRD22, HLA-DPB1, CYTH4, UTRN, WAS, CD163, SIGLEC7, CD37, UPP1, SPI1, HLA-DRA, SERPINA1, CTSS, PPARG, MARCHF1, CLEC5A, RAB11FIP1, RBP7, SEMA4D, LSP1, RNASE2, OSCAR, MS4A6A, MS4A7, LPXN, ITGB2, ITPK1, RNASE6, GPX1, SAMSN1, MCEMP1, NLRP3, LGALS2, LY86, CTSD, HLA-DPA1, HLA-DQA1, THEMIS2, IFI30, RGS19, FCN1, NPL, MYO1F, CD33, SLA, LILRA6, SMOX, SYK, PTPRE, SLC7A7, EVI2B, FPR3, DOCK2, RGS1, CPVL, PLEK, FGR, SLC11A1, CLEC4A, SLC16A6, SDS, ARRB2, SELPLG, CLEC4E, SMAP2, HLA-DMA, STAC3, ITGAM, HLA-DMB, IL1RN, CD53, GPR183, LST1, CD74, CSTB, SWAP70, CD52, COTL1, TMEM106A, CSF1R, COXFA4L3, C3AR1, C1QC, SLAMF9, FCER1G, SLC16A10, LILRB2, FERMT3, EMILIN2, MS4A4A, FCGR1A, HSH2D, GCHFR, CXCL3, RETN, CSTA, SPTLC2, CD68, ACP5, CD83

Column: pcbi.1009228.s005.xlsx-DEgenes_4samples_vs_group1_fibr-Positive
Caption: with the first samples (T2, T13, T14, T19) of Table 6 (Materials and Methods; **S2 Table**)  Differentially expressed genes comparing normal pancreatic samples against four PDAC samples at the initial phase of the transition.(XLSX)  Click here for additional data file
Genes (274): CD74, SPINT2, AKR1A1, GRN, AGR2, ENG, CALU, GAPDH, SEMA3C, CTHRC1, MUC1, CYP1B1, ARPC1B, GPRC5A, EMILIN1, MMP14, TGM2, BBLN, COL14A1, MDK, MFAP5, TGFB1I1, PLEC, MOXD1, SULF1, PIGR, ISG15, LYZ, CD3D, ZFP36L2, COL6A3, SPATS2L, INHBA, ACTN1, TCIM, NBL1, EDIL3, MMP11, LAMP5, IGFBP2, RBP4, PDLIM7, AOPEP, FAP, NICOL1, DPYSL3, GZMA, C19orf33, RHOC, NTS, ACTA2, NUCB2, HLA-DPA1, NT5DC2, CTSC, HEYL, RRBP1, HLA-A, CD55, REG3A, LAPTM5, CALR, TFF2, IGFBP5, SERPINH1, TAX1BP3, NKG7, NREP, HAS1, LCN2, PSMB9, STMN1, CARD16, TMEM100, POSTN, OLFML2B, CST2, SPINK1, ST3GAL4, TTC3, VCAN, FXYD3, SCG2, LTBP1, HLA-DRA, WBP1L, ABRACL, ITGBL1, PTPRCAP, PROCR, STEAP1, TFF1, ADAMTS2, COL5A1, FLNA, CD52, RARRES1, SPARC, FKBP11, PLOD2, FN1, C3, GNLY, PHLDA3, COL10A1, SCRG1, SPP1, TGFBI, GPX8, PABPC1, RAB31, IFI44L, LXN, FXYD5, PLAUR, ALDH1A3, CCL19, NTM, FNDC1, MATN3, THY1, HSD11B1, INAFM1, TGFB3, SH3BGRL3, VMP1, SFRP4, RUNX1T1, SKIL, CDH11, CFI, C1R, CAPZB, CHPF, PKM, CTSD, CTSS, TMEM167A, APOL1, COL8A1, PLAAT4, LRRC32, COMP, PLA2G2A, NPDC1, TMSB10, S100A9, ENTPD1, TFF3, PTMA, KRT19, SOX4, TPM4, EGR2, DPEP1, PTTG1IP, AEBP1, RHBDD2, ELN, RBP1, MXRA8, COL1A2, LDHA, LOXL1, FAM114A1, HLA-B, TYMP, RPS2, SLPI, COL11A1, SERPINF1, PPY, BST2, MYH9, REG1B, THBS4, PLAT, P4HB, FBXO32, SCG5, SLC6A6, PFN1, SH3PXD2A, ARPC2, C1QTNF3, PDLIM3, NNMT, ANTXR1, PDIA3, ARPC3, PCSK1N, ITGA1, ZEB1, F2R, SAMD11, BSG, REG1A, PMEPA1, C1S, BHLHE40, ASPN, COXFA4L3, REG4, LBH, SULF2, CXCR4, S100P, NOTCH3, OLFM4, F2RL2, KCNMB1, SGIP1, THBS2, TMED9, MMP7, FOXS1, TIMP1, CTSB, PALLD, CD9, COL4A2, LGALS4, ANO1, CTSK, EDNRA, HOPX, EPSTI1, AGT, CRISPLD2, TDO2, PTCH1, CST1, TSC22D1, RUNX1, BGN, ANKH, COL3A1, FOXF1, RGS1, S100A8, B2M, MFAP2, LMO4, COL5A2, FBN1, PTGIS, TYROBP, ECM1, IL32, CCL5, GPBAR1, DIO2, LMCD1, S100A11, ISLR, EPHA3, SPON2, IGLL5, A2M, FBLIM1, MT-ND5, LTBP2, PPIB, HTRA3, PPIC, MGP, TGFB1, COL1A1, FKBP10, ID3, MMP2, ENC1, ANKRD10, HLA-C

Column: pcbi.1009228.s005.xlsx-DEgenes_4samples_vs_group1_fibr-Negative
Genes (231): MAFF, FXYD1, MT1E, SPRY2, NFKBIA, FOSB, BOC, PDLIM1, APLP2, EMP1, CLU, SVEP1, ARID5B, POLR2L, FAM162A, GSTM3, COL15A1, EGFR, NDRG2, SASH1, COLEC12, KCTD12, ADAMTSL3, CLDN10, NEGR1, INS, PTX3, ABCA10, MGST1, IFITM1, CFD, EDNRB, EPHX1, SELENOP, MYC, ACVRL1, AGTR1, TUBB4B, GALNT16, C7, SPRY1, CTRB1, GP2, GNG11, LEFTY1, GYPC, AMBP, SERPINE1, FILIP1, ZFAND5, IGSF10, SEC62, IL33, ADM, JUND, LSP1, SCARA5, AMY2B, PRSS3, HSPB6, PTGER3, LHFPL6, IFNGR1, NEXN, GSTT1, SYCN, SPTBN1, PRDX3, GPX4, SLC19A2, PLTP, DDX21, CIRBP, ATP1B1, SOCS3, PHLDA1, CEL, PLPP1, DCN, CITED2, S100A13, CELA3A, FGF7, CCL2, LAMC1, LMNA, ITIH5, UQCR10, TNFRSF12A, LIFR, FCGRT, GPX3, SGCE, PDGFRA, CPB1, CFTR, CYGB, PNLIPRP1, RPS4Y1, RASD1, MAP1LC3A, TACC1, RSPO3, ECM2, AMY2A, FMO3, ANXA1, SCN7A, UBC, PLA2G1B, GSN, SMOC2, RGCC, CCND1, CPA2, SELENBP1, FHL1, TMT1A, SCTR, PRDX6, PCYOX1, BMP4, FXYD2, APOD, PAMR1, FBLN5, CAVIN1, OGFRL1, CXCL14, GLUL, CD302, APOE, ADIRF, CELA3B, LAMB1, AMOTL2, RHOBTB3, ATP1A1, RHOB, CLPS, PTGDS, DUSP1, CPA1, KAZALD1, NTRK2, PDK4, STEAP4, AQP1, CCN1, BEX1, INMT, CELA2A, HSPA1A, RND3, NR2F1, CDKN1C, GFRA1, FST, FABP5, NOVA1, ANXA4, DDX5, FOS, RORA, CEBPD, RPS26, FMO2, SRPX, CAV1, MT-ND1, JUN, VGLL3, NFIA, ANGPTL1, ALKAL2, GMNN, CXCL12, HNMT, MYADM, MYOC, PRNP, TIMP3, USP53, ERRFI1, EBF1, PNLIP, DEFB1, AGTR2, IL6ST, CCNL1, PNRC1, PTN, SOD1, ARHGAP10, SAMHD1, VAMP5, ALDH1A1, JADE1, PLPP3, EPAS1, PER2, ABCA9, PRSS1, THBS1, FGFR3, SFRP1, SOCS2, GAS6, TMSB4X, HSPA1B, DPT, TFPI, ZFP36, CLEC14A, OLFML3, ADH1B, SPARCL1, MUC6, CA4, PID1, EGR1, LRRN3, SLC4A4, ABCA8, MT2A, CYB5A, CRABP2, S100A4, LAMA2, NFIB, CTRC

Column: pcbi.1009228.s009.xlsx-OV_ALL_3066-X1; pcbi.1009228.s009.xlsx-X1-Unnamed_0
Caption: two clusters (X6 and X9) expressing COL11A1-associated genes and ASC-associated genes, respectively (S3B Fig, **S6 Table**)  Differentially expressed genes among different clusters of ovarian cancer dataset.(XLSX)  Click here for additional data file
Genes (744): SLC67A1, TM7SF2, CDH1, NEO1, KLK7, CDK16, LIMK2, POLG2, WDR6, P4HB, SLC25A25, SLC33A2, CDR2L, COX6A1, LLGL2, CRABP1, NBN, LCN12, DOK5, MCM2, ERBB2, COX5B, ATAT1, KLF5, DHRS3, KLK6, SLAIN1, SETDB1, DNPH1, ATP5ME, GATD3, PRPSAP1, FBXO21, EYA2, CMTM6, MRPS33, CPSF6, P4HTM, PHACTR4, PLXNB2, EPPK1, LEMD2, ANAPC7, RIPK4, SRSF9, PRAME, NXF1, AMOTL2, NHSL3, EGR1, TRIP6, FOS, NME1, NACA2, NOLC1, FUS, CFB, CXADR, CLDN4, C19orf53, PEBP1, RTKN, PHLDA2, RRP1, DMTF1, MCM7, HSPB1, BACE2, CALR, AFDN, ANKZF1, TXNL4A, HES1, LARP1, NOXA1, NHERF1, BRD2, CDK4, U2SURP, NDUFV1, LRATD2, CCDC50, BCAM, AKAP17A, ARF4, NDUFS6, FMR1, DMKN, NAA25, PCBP2, IKBKB, SPINT1, SUN1, PRMT3, PLXNB1, BTG3, ZRANB2, NCBP2, FRMD4B, LSM4, PGAM5, ATXN2, C6orf132, PDXDC1, SNRNP200, STX18, CAD, CEP170B, SAMD10, BPNT2, DARS1, SCRIB, LRBA, NSUN2, RND3, KAZN, CD47, S100A6, EIF3M, HPN, ATG13, MAGED1, FGFRL1, METTL26, CHD7, NOP56, RHPN2, TIA1, ZNF395, TPI1, MEX3A, PGD, MRPS21, GALE, RCC2, RESF1, SLBP, MCCC2, ATP8B1, CITED4, MBOAT1, AURKAIP1, DDR1, CTBP2, KLK10, THSD4, DDX54, REPIN1, S100A13, EBPL, CCT5, ZNF664, ARC, PFKL, ATXN2L, IFI27, PPP4C, TRPS1, MST1, PRDX6, TMPRSS4, UBE2H, C20orf204, PAX8, TRIR, CD81, KIFC2, CNPY2, PRSS21, DHCR24, ST14, RPS24, ALKBH2, SMIM19, TNFAIP2, MYO5C, SLC25A37, ARGLU1, MAL, RPL7, SOX9, ANKRD13D, TRA2A, SERTAD3, ASAP2, SYNGR2, FGFR3, HMGA1, PAN2, DDX39A, EPS8L1, CTNNA1, LGR4, ILF2, SMARCA4, ZNF503, GBA2, SLC44A2, ADAM28, GFM2, HMGN1, JUN, GATAD1, MICOS10, HID1, CHI3L1, HM13, DTYMK, SDC4, TRMT1, LETM1, ESR1, MUC5B, RNASET2, NELFA, IRF1, EPS8L2, PSMB7, CD24, NFIX, AIFM1, KRT17, SCNN1A, EBP, MRPL12, ZSWIM4, BAIAP2, EPB41L5, CARM1, AAMP, MECOM, CDKN2A, DCAF13, H2BC5, CRIP2, RSRP1, RBM47, CCDC47, LZTS3, BDH1, FDPS, ACTG1, LACTB2, TUFM, ANAPC11, CGN, CUTA, ATP5F1B, TMPRSS3, IFITM3, POP5, SRSF2, PDHA1, LCN2, ITPA, RBM39, TRMT11, SGPL1, MRPL15, KLK5, TIMM44, MTX2, TJP2, EHF, THEM6, SIAH1, LAMA5, AKAP19, CNKSR1, LY6E, UBE2G2, DIPK1B, PAFAH1B3, TFAP2A, ZNF83, ZFTRAF1, ATP5MC3, PABPC3, AHSA1, CEP95, KLF10, SLC25A38, SFN, TMOD1, FAM171A1, MYL6, CSTF3, NRBP2, TCERG1, AP1M2, ASRGL1, WDR91, IGF2BP2, MRPL33, ECHS1, FGF18, SRSF11, CLU, MYC, ALDH7A1, SLC35F2, CHERP, UCKL1, XPO1, PTMS, SLC50A1, S100A1, FAM162A, SQSTM1, SYK, FPGS, ZNF302, SCGB1D2, CSAD, PRXL2B, PPP1R16A, IRF3, NDUFA10, PKM, PARD6B, CD46, RERE, WDR83OS, CHTOP, NHP2, BUD31, CDK2AP1, ERBB3, ENO1, BZW2, MPZL2, PGGHG, PPP1R14B, AKAP8L, ARHGEF3, ATP5MF, RPLP0, TACSTD2, SHARPIN, MRPS5, IER2, COX8A, PTGS1, APH1A, OLA1, IP6K2, FOLR1, ITM2C, CLDN3, PUS1, CCNB1IP1, DVL1, SEPHS2, CLCF1, RSL1D1, ZC3H14, MRPS34, PRPF40A, SRRM2, OGT, ABCD4, PRKCI, ELF3, SORL1, NICOL1, CP, MRPS35, GPRC5C, LSR, SUPV3L1, TUBA1C, HNRNPH1, AZIN1, TMEM205, GLRX5, HSBP1L1, KLK11, ESRRA, INF2, WT1, SOX17, CCNL1, RNF10, ADI1, HSPA1B, SH3GLB2, MRI1, SLITRK4, GJB1, PUF60, PCGF3, ESPN, DNASE2, NDUFB7, TM4SF1, GOT2, ANKRD65, KLHL14, NDUFA8, TMEM41A, KRTCAP2, NPAS3, MYEF2, RPRD2, ITGB4, PRDX2, KRTCAP3, LHX1, JUP, TRAP1, JUNB, FGFR2, CCT3, HSP90AB1, MARCHF6, TMEM147, SH2B1, ING1, TBC1D8, TSPAN3, DCAF8, DEPTOR, HSPD1, TMC4, RHEX, CCDC14, TNNT1, OVOL1, MEIS1, SNCG, IFRD1, ALDOA, SLC52A2, HNRNPDL, REC8, TUFT1, ASXL1, LGALS3BP, LONP2, C19orf33, NUAK2, COL18A1, CIZ1, VASN, CLDN7, RCN2, IER5L, VPS28, SPON1, NDUFA7, CCND1, MLPH, GAS6, DHPS, ATP6V1B1, HDAC7, RAB3IP, ANP32A, FARSA, PERP, EPOR, CSKMT, PNN, UBA1, SLPI, CD9, MDK, CCT2, FZD3, HOOK2, RBCK1, SLC39A4, SEPTIN9, CPSF1, MUC1, LEMD1, KRT19, SNRNP70, ARHGAP26, HDGF, MGST2, EIF3B, MRPL3, STXBP6, RCOR3, THAP4, GRHPR, GSTP1, MRPL42, MLF2, PTGES2, PAICS, BCAT2, NOC2L, STMP1, TMEM9, RPL34, AFG3L2, NDUFB9, OXLD1, JPT1, SELENBP1, TIMM13, ATAD3C, PTPRF, MLST8, EFTUD2, BANF1, DCXR, SIGIRR, ATP5MC1, TNFRSF12A, TFAP2C, COX6C, DLG3, ATP5F1C, RAB17, TOB1, COX5A, GIPC1, ETV4, TRIM33, AFMID, ZMYND8, POLR2H, CKS2, MRPS25, KLK8, CKB, ARID1A, XPR1, SLC25A6, PEG10, CDKN1C, WBP2, SEPHS1, SELENOH, KHDC4, USP53, PNPLA2, KDM2A, EFNA1, GRINA, RPSA2, INTS3, GNG5, TRAF4, ASS1, NR2F6, MYBBP1A, FSCN1, LMO4, RBBP7, MCL1, ELOB, FNTA, TARBP1, PODXL, ZNF618, RBM17, RHPN1, NRARP, PHF14, SOX4, SPINT2, ARMCX2, EPHA2, ITPKC, CCDC146, OFD1, DCTPP1, HS6ST1, TRIB1, SRSF6, KRT18, DSP, LYPD6B, WFDC2, KCTD1, GADD45GIP1, HES6, KCNJ3, MDH2, ANAPC5, NECTIN2, ESRP1, SMIM22, BCAT1, RAD23A, NUCLEOLIN, ACP1, LRIG1, PDCD5, NOB1, CD151, NSD2, MSLN, NPDC1, H2BC12, HDAC6, MUC16, ATN1, IMPDH2, ATP1A1, GMPR, HNRNPR, DSG2, RBIS, TGIF2, PABPC4, GRB7, COMMD3, COXFA4, MCRIP1, VPS35, CUEDC1, SRRT, SLC45A4, BCL3, NKTR, RARG, PPRC1, CMTM7, FKBP4, SLC3A2, B4GALNT4, UGT2B7, MAFF, MRPS26, GPT2, EMX2, SH3YL1, EIF4A2, NOP58, AHCY, YJU2B, ITIH5, ATF3, SLC25A29, DDRGK1, PNKD, BUD23, MARCKSL1, ZNF516, BCL9, SUSD3, MSX1, BRPF1, SLC25A5, ID4, BAG1, GFUS, DUS1L, NUP107, POLR2L, CELSR1, LRPPRC, RGL3, DNAJB1, TMEM265, ERGIC1, DECR1, AHDC1, TEX264, PCBD1, CCNL2, LUC7L3, CDK5RAP3, MARK2, MAL2, DYNC2I2, AGRN, TOP1MT, ODC1, UNG, BHLHE41, VTCN1, SIPA1L1, KRT8, ZNF721, NOL4L, MTA1, LAPTM4B, UQCRB, OCIAD2, GPS1, PKP3, AUP1, TPD52L1, LYPD1, B4GALT5, SLC5A3, MROH6, SEMA3B, CAPN1, CYC1, TSTD1, SPIN1, RPL29, CRACR2B, ITGB8, ABHD11, HACL2, ILF3, CCDC6, FLNB, RASSF7, VDAC2, PIP5K1A, DOK7, MRPS7, VEGFA, NCOA7, SACK1H, CDC42EP4, DMAC1, LONRF2, VMP1, NOL11, PDCD6, NUDT16L1, SLC27A3, NT5C, KLHDC2, PRSS8, SRSF1, BCLAF1, EPCAM, KRT7, ARL16, INTS11, SDHB, MRPS2, STX10, UBL5, ZKSCAN1, CRABP2, RAB25, PRKX, DPH7, JUND, SETD5, ZNF195, GTF3C2
